Paper: PMC5094146
Source: Rummagene, which extracts columns of genes from supplementary tables. Genes are given as human symbols even where the study used another organism, and not in the table's order.

Column: 12864_2016_3216_MOESM1_ESM.docx-2-Table_S3_List_of_DEGs_Up-regulated_in_the_iron_deficient_group
Genes (102): A4GALT, ACER2, ACKR3, ACSM5, ACTA2, ADGRF5, ADGRG6, ADM, ALPL, ANXA13, AOC3, ARRDC2, BCAM, CCN2, CD248, CD82, CD9, CD93, CENPE, CHD8, CLDN5, CLEC14A, CLEC2B, COL11A2, COL18A1, COL4A1, COL4A2, CYP26B1, DCHS1, DDC, DLL4, DUSP1, EDN1, EGFL7, EHD2, ELOVL1, ENG, ENPP2, ERMN, EVA1C, FBXO32, FLT1, FOXF2, GATA2, GGT5, HTR2C, KIF1C, LENG8, LRRC32, MAG, MAL, MGP, MICALL2, MNDA, MYH11, MYL9, MYLK, MYRF, NMBR, NPHS2, NTS, OPALIN, PAPPA, PCDH12, PECAM1, PGF, PLA2R1, PLAT, PLCL1, PLEKHG3, PLLP, PLXNB3, PPP1R11, PXDC1, RAMP2, S100A3, SEMA3G, SERPINA1, SERPINE1, SGK2, SH3TC2, SLA, SLC52A3, SMAD6, SMIM15, SMTN, TAGLN, TAGLN2, TF, TMC7, TMEM107, TMEM144, TMEM26, TPM2, TTR, TTYH1, TTYH2, TXNIP, UNC5B, VEGFA, VWA1, VWF

Column: 12864_2016_3216_MOESM1_ESM.docx-3-Table_S4_List_of_DEGs_down-regulated_in_the_iron_defecient_group
Genes (55): AEBP1, AK5, AKAP12, AQP3, ASB18, B3GALNT1, C7, C9orf72, CADPS2, CARTPT, CD24, CDH9, CLVS2, COCH, DCHS2, DUSP5, EDNRB, ENTPD4, EPDR1, F5, FIBCD1, FILIP1, FRRS1L, GABRE, GDA, GLRA3, HS6ST2, HTR2A, KCNQ5, KIT, LOX, NETO1, NPY2R, NR2F2, NTNG1, OLFM4, OTULINL, PAK3, PCSK2, PLCXD3, PPP4R4, PRSS12, RAB9B, SEMA3E, SERTM1, SH3GL2, SLC7A14, SLIT2, STMN1, SV2B, TNFAIP8, TRHDE, TTC39B, UNC5D, VWA5A
